Paper: PMC11753447
Source: Rummagene, which extracts columns of genes from supplementary tables. Genes are given as human symbols even where the study used another organism, and not in the table's order.

Column: NIHMS2044629-supplement-2.xlsx-master-Unnamed_1
Genes (167): GBA1, IDUA, INPPL1, COX11, MOCS1, AP3B1, MVK, SLC52A2, PSAP, NFU1, GALNS, KMT2D, ABCD1, IDS, PEX7, HTRA2, PLCB3, GALC, G6PC1, IFIH1, FUT8, AP3D1, TREX1, ASNS, MMUT, DHCR7, GAA, ADK, TBCK, STT3B, RARB, RNASEH1, SLC52A3, POLR1B, LIPT2, ECHS1, COXFA4, PLPBP, BTD, ATP8B1, MGME1, IDH1, GMPPB, SARS2, NFS1, GCDH, TCOF1, SLC25A1, RNASEH2B, PRPS1, MAN2B2, SURF1, CYP27A1, GLB1, RNASEH2A, SCO2, SLC7A7, PCCB, SLC37A4, FARSB, PIK3R1, PIP5K1C, BOLA3, SCO1, POR, SLC25A24, GMPPA, PEX5, FARSA, ASAH1, BCKDHA, PIK3CD, SLC25A12, PEX1, OAS1, PEPD, SLC6A9, GNPAT, ADAR, RPS26, TECPR2, RFT1, VPS33A, MGAT2, COPA, PNPO, LIPA, PGM1, FAM20B, DPM2, EBP, NDST1, SMPD1, PDE12, COX8A, MTHFR, FIG4, AP4E1, FBP1, STING1, MMACHC, PGAP1, PCK1, HSPD1, DBT, OGDH, EPG5, ARSB, PNPLA4, MOGS, BCKDHB, DNA2, SGSH, VARS2, GGPS1, ATP5MK, HADHB, NAXE, SPG11, PEX13, RPS28, HPS4, SSR3, HPS1, GLA, GLDC, SUCLA2, ALG12, HGSNAT, TMEM70, ENPP1, GNE, SLC26A2, MARS1, ALG11, SUCLG1, AMT, RNASEH2C, GCSH, NPC2, IBA57, NAGLU, LBR, PDSS1, GLS, FKRP, SLIRP, PEX6, GPHN, LIPT1, RNF31, HMGCL, FOXRED1, FUCA1, COQ7, MTM1, AGPS, PCCA, QDPR, COQ4, LONP1, SAMHD1, PIK3CG, STRA6, DHCR24, ATAD1, LYRM4
